Paper: PMC5506420
Gene lists read by software from the paper's tables and supplementary files (Rummagene). Names were converted to human gene symbols, whatever the organism studied; row order is not kept.

Column: ACEL-16-847-s003.xlsx-Sheet3-Unnamed_6
Caption: NFκB suppression (p‐values and gene lists for each corresponding functions are provided in Table **S2**)  Table S2 Gene lists corresponding to Gene Ontology and IPA pathways/gene sets differentially regulated by aging and NFkB suppression (from Figure 4B)  Click here for additional data file
Genes (21): ABCC3 ABI2 ADORA1 ADRA1A AKAP5 AMHR2 AMIGO2 ANO1 ATG7 BAIAP2L2 BARX2 BCL2 BCL6 BMPR1B CHAD CHRNB2 COX7A1 FOS FRAS1 MDFI PXYLP1

Column: ACEL-16-847-s003.xlsx-Sheet3-Unnamed_7
Genes (23): ABCG4 ADAMTS20 ADRA1A ALDH18A1 ALDH1A1 ALPL ANK3 ANO1 ARAP1 ATP2C1 BCL6 BMPR2 CACNA1G CACNA2D2 CAV1 CAV2 CCL2 CD24 COL11A2 COL1A1 COXFA4L2 IRS1 MAPT

Column: ACEL-16-847-s003.xlsx-Sheet3-Unnamed_8
Genes (25): ABI2 ADAMTSL4 ADRA1D ALDH1A1 ALDH1A2 ALX4 AR ATG7 ATP13A5 BCL6B BMPR2 CACNA2D2 CACNB4 CADM1 CCND1 CD24 CDC14A CDC25B CISH COL1A1 IRS1 MAP2K3 METRN NDUFAB1 NQO1

Column: ACEL-16-847-s003.xlsx-Sheet3-Unnamed_9
Genes (24): ACVR1B ADORA1 ALDH1A2 ANKRD1 AR ATP1A4 B3GNT2 BHLHE41 BMPR2 CACNA2D4 CAV1 CCL2 CCND2 CD24 CDC25B CHRNB2 CISH COL1A2 CTNNBIP1 IRS1 KDR MAP2K6 NRP1 PRND

Column: ACEL-16-847-s003.xlsx-Sheet3-Unnamed_10
Genes (24): ACVRL1 ALDH1A1 ALDH9A1 AR ATP1B1 BCL2 BPTF CACNA1G CACNB3 CAV2 CELSR2 CLU CNKSR2 COL3A1 CSPG4 DKK3 DLGAP5 FUT8 IRS2 MAP2K6 MAP3K14 MDFIC ROBO2 UCP3

Column: ACEL-16-847-s003.xlsx-Sheet3-Unnamed_11
Genes (24): ADORA1 ALOX12 ARAP1 ATP2C1 BMPR1B BMPR2 CACNA2D2 CACNB4 CBX2 CHRNA1 CHST2 CLEC7A COL4A1 CXCL10 DUSP29 F2R HBEGF HSPA5 IRS1 MAP3K14 MAPK10 MSTN RIPK2 SEMA3A

Column: ACEL-16-847-s003.xlsx-Sheet3-Unnamed_12
Genes (23): ALX4 ARNT ATP6V0E1 CACNG1 CAV1 CD24 CDKN1C CHST7 CNTNAP2 COL19A1 COL4A2 DUSP10 FGD4 FGFBP1 GRK3 IRS2 LRP4 MAPK11 MRAS NR1I4 PRKCD TGFBR3 TRAF2

Column: ACEL-16-847-s003.xlsx-Sheet3-Unnamed_13
Genes (20): ALPK1 ARNT2 ATG7 CDKN1C CHRNA1 CHRNB2 CIRSR COL15A1 COL4A6 CXADR DUSP14 FABP3 FOXP2 MADD MET MRAS NFKB2 PRKCQ SOCS1 THY1

Column: ACEL-16-847-s003.xlsx-Sheet3-Unnamed_14
Genes (22): AMHR2 ASF1B BBC3 BEST3 CAVIN3 CHRNA2 CHRNB2 COL24A1 COL5A1 CPEB1 CTBP2 DUSP19 ETV4 F2R GSTM1 HBEGF MAP2K3 MSTN NFKB2 NGFR PRKCZ TIAM1

Column: ACEL-16-847-s003.xlsx-Sheet3-Unnamed_15
Genes (20): ASXL1 ATP6V0E1 BCL2 CACHD1 CHRNA4 CLU COL5A2 COL7A1 CTNNBIP1 DUSP2 EDN3 EYA1 FHL2 GSTM2 IL12A MAP2K6 PAK1 PIK3C2B PTPN2 PTPRR

Column: ACEL-16-847-s003.xlsx-Sheet3-Unnamed_16
Genes (21): AURKA BANP BCL6 CACNA1G CHRNA9 COL6A1 COL9A1 CUX2 CXCL12 DUSP26 F2R FOXP2 FRAS1 GSTT2 IL15 MDFI PDGFC PIK3C2B PRKCQ RB1 SOCS1

Column: ACEL-16-847-s003.xlsx-Sheet3-Unnamed_17
Genes (20): BARX2 BCL2 BCLAF1 CACNA2D2 CHRNB1 COL6A2 CPXM2 DCLK1 DNAJB6 DUSP7 FZD6 GDNF HLX HS3ST1 MDFIC NGFR PRKCD PRKCZ SLC2A3 SRC

Column: ACEL-16-847-s003.xlsx-Sheet3-Unnamed_18
Genes (20): BCL6 BMPR1B CACNA2D4 CASP1 CHRNB2 COMP CTNNA3 DNMT3A DUSP8 EFHD1 GDNF GNAO1 HS6ST2 KY MET ODC1 PRKCE RELB TGFB2 TGFBR2

Column: ACEL-16-847-s003.xlsx-Sheet3-Unnamed_19
Genes (19): BCL6B BMPR2 CACNB3 CASP12 CHRND CTNNAL1 EFNB3 EPHX2 FN1 FOXD3 GPC3 HBEGF LRP4 MGMT PDGFC PRKCQ TGFBR2 TIAM1 TPX2

Column: ACEL-16-847-s003.xlsx-Sheet3-Unnamed_20
Genes (18): BCLAF1 BRD4 CACNB4 CASP4 CHRNG CX3CL1 EN2 EYA1 FOXK1 GZF1 HCN4 ITGA6 MET NGFR PRKCZ RIPK2 SLC11A1 TGFBR3

Column: ACEL-16-847-s003.xlsx-Sheet3-Unnamed_21
Genes (17): BHLHE41 CACNG1 CCND1 CD24 CXADR EPHA4 FOXP2 HDHD3 HECTD1 ICA1 ITGA8 MUSK PRKD1 SLC27A3 TGFB2 TGFBR2 TLR4

Column: ACEL-16-847-s003.xlsx-Sheet3-Unnamed_22
Genes (17): BNC2 CAV1 CCN1 CD27 CDC14A CNGA3 EPHA7 GLIS1 IGF1 IMPA2 ITGA9 LGI1 MYH10 SMOX TLR4 TLR7 VASH2

Column: ACEL-16-847-s003.xlsx-Sheet3-Unnamed_23
Genes (16): BPTF CDC25B CEBPB CHRNA1 CYBB ETV4 F8 GZF1 INPP5J ITGB6 KLF4 LNPEP MYOD1 TLR4 TRAF2 VLDLR

Column: ACEL-16-847-s003.xlsx-Sheet3-Unnamed_24
Genes (15): CBFA2T3 CDK19 CHRNA2 CIAPIN1 FGF6 GABRD GABRR2 HDAC9 MECP2 MIB1 MTMR14 NPNT PAK1 TRAF2 TRAF3

Column: ACEL-16-847-s003.xlsx-Sheet3-Unnamed_25
Genes (15): CBX2 CDKL3 CHRNA4 CLU GABRR1 GALR2 HELT ICAM4 NGFR NOS1 PDXP RCAN1 THBS4 TRAF5 XPO1

Column: ACEL-16-847-s003.xlsx-Sheet3-Unnamed_26
Genes (13): CDKN1C CHEK2 CHRNA9 COL18A1 GABRR2 GDNF HES1 ITGA4 NOG P2RX3 PFKFB2 TGFB2 TNC

Column: ACEL-16-847-s003.xlsx-Sheet3-Unnamed_27
Genes (12): CEBPB CHRNB1 CTNNA1 DCLK1 GRIA3 HES1 HSF4 LGALS1 NOTCH2 PFKFB4 PTPRM TGFBR3

Column: ACEL-16-847-s003.xlsx-Sheet3-Unnamed_28
Genes (12): CELSR2 CHRNB2 CX3CL1 DUSP29 HCN4 ID1 KIF5C MUC4 NPNT PGAM1 SEMA3A TIPARP

Column: ACEL-16-847-s003.xlsx-Sheet3-Unnamed_29
Genes (12): CHRND CIRSR DUSP10 ENDOG IKZF4 KCNAB1 MECP2 MYBPH NR4A3 PGAM2 SP4 TNC

Column: ACEL-16-847-s003.xlsx-Sheet3-Unnamed_30
Genes (12): CHRNG CITED4 DUSP19 EPHA7 IRF2BP2 KCNC1 MYH10 NRCAM NRP1 PON1 STX1A TNNT2

Column: ACEL-16-847-s003.xlsx-Sheet3-Unnamed_31
Genes (10): CREB3L1 DUSP2 EYA1 KCNC4 KLF4 NGFR OTOG PAX3 PPM1N SYP

Column: ACEL-16-847-s003.xlsx-Sheet3-Unnamed_32
Genes (12): CNGA3 CREM DUSP26 F2R HACD1 KCNG4 LCOR NR4A2 PCDH10 PLXND1 TGFB2 ZFPM2

Column: ACEL-16-847-s003.xlsx-Sheet3-Unnamed_33
Genes (10): CNNM4 CRY2 DUSP7 FCGR1A KCNH2 MDFI NRCAM PTHLH PTPN2 TNNT2

Column: ACEL-16-847-s003.xlsx-Sheet3-Unnamed_34
Genes (11): CSDC2 CYBB DUSP8 FOXO3 KCNJ12 MECP2 NRP1 PCDHGA4 PTPN3 RET USP46

Column: ACEL-16-847-s003.xlsx-Sheet3-Unnamed_35
Genes (10): CTBP2 EPHA4 F2R GDNF KCNJ3 MYC NRTN PTPN4 PTPRM SEMA3A

Column: ACEL-16-847-s003.xlsx-Sheet3-Unnamed_36
Genes (8): CTNNBIP1 EPHA7 HSPA1A KCNN2 NECTIN1 PAK1 PTPRF SFRP1

Column: ACEL-16-847-s003.xlsx-Sheet3-Unnamed_37
Genes (9): CUX2 EYA1 HSPA1B KCNN3 NR6A1 PRKG1 PTPRM SHROOM3 SRC

Column: ACEL-16-847-s003.xlsx-Sheet3-Unnamed_38
Genes (10): DACH1 DRGX F2R GABRD IGF1 KCNQ1 NRIP1 PTPRN SMAD3 TGFB2

Column: ACEL-16-847-s003.xlsx-Sheet3-Unnamed_39
Genes (10): DACH2 FGD4 GABRR1 KCNQ5 MADD PAX3 PGAP6 PTPRR PTPRZ1 SRC

Column: ACEL-16-847-s003.xlsx-Sheet3-Unnamed_40
Genes (9): DBP GABRR2 GCK KCTD11 MECP2 PCGF2 PTPRS RET TBX3

Column: ACEL-16-847-s003.xlsx-Sheet3-Unnamed_41
Genes (8): DNAJB6 GRIA3 MGMT P2RX3 PER2 PTPRZ1 ROBO2 TBX4

Column: ACEL-16-847-s003.xlsx-Sheet3-Unnamed_42
Genes (8): DNMT3A HCN4 IGSF10 MYC PER3 RPL24 SCN3B TGFB1I1

Column: ACEL-16-847-s003.xlsx-Sheet3-Unnamed_43
Genes (8): DNTTIP2 IMPA2 KCNAB1 NGFR PIAS4 RUNX1 TGFB2 TOMM40L

Column: ACEL-16-847-s003.xlsx-Sheet3-Unnamed_44
Genes (7): DPF1 JAK2 KCNC1 NOTCH2 PRDM16 SCARF1 TGFBR3

Column: ACEL-16-847-s003.xlsx-Sheet3-Unnamed_45
Genes (7): E2F2 KCNC4 KCNH2 NR4A1 RB1 SEMA3A TNC

Column: ACEL-16-847-s003.xlsx-Sheet3-Unnamed_46
Genes (7): EN2 KCNG4 KDR NR4A2 RBL1 SEMA6A TNNT2

Column: ACEL-16-847-s003.xlsx-Sheet3-Unnamed_47
Genes (6): ESRRB KCNH2 LRRK1 NUPR1 RFX5 SLITRK5

Column: ACEL-16-847-s003.xlsx-Sheet3-Unnamed_48
Genes (6): ETS2 KCNJ12 PCGF2 SIRT3 TGFB2 TXNRD1

Column: ACEL-16-847-s003.xlsx-Sheet3-Unnamed_49
Genes (6): ETV4 KCNJ3 MADD SKIL THY1 VEGFC

Column: ACEL-16-847-s003.xlsx-Sheet3-Unnamed_50
Genes (7): EWSR1 KCNN2 MAP2K3 PHLDA3 SMAD3 UCHL1 WNT4

Column: ACEL-16-847-s003.xlsx-Sheet3-Unnamed_51
Genes (7): EYA1 KCNN3 MAP2K6 PIM1 TBX3 VEGFA WNT5A

Column: ACEL-16-847-s003.xlsx-Sheet3-Unnamed_52
Genes (5): EZH1 KCNQ1 MAP3K14 PLEKHF1 WHRN

Column: ACEL-16-847-s003.xlsx-Sheet3-Unnamed_53
Genes (5): FHL2 KCNQ5 MAP3K15 POU4F1 TNFRSF4

Column: ACEL-16-847-s003.xlsx-Sheet3-Unnamed_54
Genes (5): FOS KCTD11 MAP3K9 PRKCD TRIM66

Column: ACEL-16-847-s003.xlsx-Sheet3-Unnamed_56
Genes (5): FOSL2 MAPK11 NIPA1 PRND ZFP57

Column: ACEL-16-847-s003.xlsx-Sheet3-Unnamed_57
Genes (5): FOXD3 MDFI P2RX3 RIPK2 ZFPM1

Column: ACEL-16-847-s003.xlsx-Sheet3-Unnamed_58
Genes (5): FOXK1 MDFIC PKDREJ RIPK3 ZFPM2
